Source: Rummagene, which extracts columns of genes from supplementary tables. Genes are given as human symbols even where the study used another organism, and not in the table's order.

Genes (8): CD19, CD27, CD28, CD4, CD69, CD8A, IL2, TNF
Column: v1.xml-Table_2-1

Genes (8): CD19, CD27, CD28, CD69, CD8A, IL2, PTPRC, TNF
Column: v1.xml-Table_2-2

Genes (8): CD19, CD27, CD28, CD4, CD69, IL2, PTPRC, TNF
Column: v1.xml-Table_2-3

Genes (9): CD19, CD27, CD28, CD4, CD69, CD8A, IL2, PTPRC, TNF
Column: v1.xml-Table_2-4; v1.xml-Table_2-7; v1.xml-Table_2-8

Genes (8): CD19, CD27, CD28, CD4, CD8A, IL2, PTPRC, TNF
Column: v1.xml-Table_2-5

Genes (8): CD27, CD28, CD4, CD69, CD8A, IL2, PTPRC, TNF
Column: v1.xml-Table_2-6

Genes (8): CD19, CD28, CD4, CD69, CD8A, IL2, PTPRC, TNF
Column: v1.xml-Table_2-9

Genes (8): CD19, CD27, CD28, CD4, CD69, CD8A, PTPRC, TNF
Column: v1.xml-Table_2-10

Genes (8): CD19, CD27, CD28, CD4, CD69, CD8A, IL2, PTPRC
Column: v1.xml-Table_2-11

Genes (8): CD19, CD27, CD4, CD69, CD8A, IL2, PTPRC, TNF
Column: v1.xml-Table_2-12

Paper: PMC8054300
